Paper: PMC7456218
Gene lists read by software from the paper's tables and supplementary files (Rummagene). Names were converted to human gene symbols, whatever the organism studied; row order is not kept.

Column: jci-130-133909-s032.xlsx-Sheet1-Gene_Name
Caption: Supplemental Table 3
Genes (116): ABCB1, ABL1, ADA, APP, ARHGDIB, B2M, BCAP31, BST2, C1QA, C1QB, C1S, C3, CASP2, CCL18, CCR5, CD209, CD274, CD276, CD3E, CD46, CD58, CD59, CD74, CD79A, CD81, CD82, CFI, CLEC7A, CLNK, CTNNB1, CTSC, CXCL5, CXCR4, DUSP4, ETS1, FCER1G, FCGR2A, FCGR2B, FCGRT, GFI1, GPI, GZMA, HLA-B, HLA-DMA, HLA-DMB, HLA-DRA, ICAM1, ICAM2, ICOSLG, IKZF2, IL13RA1, IL1RAP, IL1RN, IL21R, IL2RG, IL36R, IL7R, ILF3, IRAK2, ITGA5, ITGAM, ITGB1, JAK1, KIR3DL2, LILRA6, LILRB5, LITAF, MAPK1, MASP2, MCEMP1, MIF, MR1, MRC1, MS4A1, MSR1, MUC1, MYD88, NT5E, PDGFB, PLAU, PPARG, PPBP, PPM1N, PRKCD, PSMB8, PSMB9, PSMD7, PTAFR, RAF1, RELA, RELB, RTRAF, S100A12, SKI, SLAMF1, SLAMF6, SLAMF7, SLC2A1, SMAD5, SOCS1, SPP1, SRC, STAT3, STAT4, SYK, TBX21, TFRC, TGFBR2, TICAM1, TIGIT, TLR1, TMEM14A, TNFRSF13C, TNFRSF1B, TOLLIP, TRAF4
